Paper: PMC10680361
Gene lists read by software from the paper's tables and supplementary files (Rummagene). Names were converted to human gene symbols, whatever the organism studied; row order is not kept.

Column: 40478_2023_1683_MOESM2_ESM.xlsx-Supplementary_Table_S2-Unnamed_7
Caption: OMIM, GWAS Catalog, and HGMD were used to find reported information of the variants [**2**]  Additional file 2. Table S1. Primers used for PCR amplification and sequencing; Table S2. Whole exome sequencing for initial tumor (YMG25P); Table S3. Whole exome sequencing for recurrent tumor (YMG25R); Table S4. DNA methylation array-based tumor classification (version 11b4); Table S5: DNA methylation array-based tumor classification (version 12.8)
Genes (140): ADAMTS6, ADCK1, ADCY1, AGAP4, AHNAK2, ALOX15B, AMOTL1, AMPD3, ANK2, AP3D1, ARHGAP9, ARHGEF17, ASPH, ATAD3C, ATP10B, BRIP1, CACNA2D2, CEP70, CHRNG, CKAP4, COL12A1, COL22A1, CPED1, CYBB, DCAF12L2, DELE1, DLG2, DPF3, DST, ENDOU, ERMN, EVPL, FAM171A2, FAM91A1, FBXO10, FCGR3A, FFAR4, FMN1, FRMD3, GABRQ, GALNTL6, GOLGA6B, GPATCH3, GPR142, GPR20, HJURP, HMCN1, HMCN2, HRH4, HSD3B2, HTT, HYDIN, IDH2, INPPL1, INSIG1, ITGB4, KAZN, KCNQ4, KCTD18, KDM3B, KIAA1671, KIF23, KLHDC4, LEFTY1, LHX6, LIPF, LMBRD1, LMOD1, MAB21L4, MAP3K4, MAP3K6, MAST3, MAST4, MROH2B, MRPL23, MZB1, NANOGNB, NBPF11, NDUFAF5, NPAP1, NT5C1A, NUBP2, OBSL1, OR2L13, OR2M7, OTOGL, PAMR1, PAN2, PAX1, PGBD2, PHF8, PHKG2, PIP4K2A, PIP4K2B, PLEKHA7, PPP1R12B, PTPN3, RAB26, RANBP6, RARA, RBM19, REG1A, RPL7L1, SAFB, SAMD13, SAMSN1, SCN1A, SGSM2, SI, SKIDA1, SLC22A11, SLC34A2, SLC34A3, SLC4A4, SLC5A9, SMG9, SMYD1, SNTB2, SNX29, SON, SPTBN4, SRGAP3, STXBP1, TAMALIN, TECPR1, TEP1, TGM7, THSD7A, TP53, TRAF7, TXNDC15, USP48, VEGFB, VSIG10L, WNK2, ZMYND8, ZNF208, ZNF560, ZNF665, ZNF98

Column: 40478_2023_1683_MOESM2_ESM.xlsx-Supplementary_Table_S3-Unnamed_7
Genes (419): ABCA8, ABCB9, ABCC3, ABHD17A, ABI3BP, ACOX1, ACSM2B, ACSM5, ACSS3, ADAMTS12, ADAMTS6, ADCY4, AFDN, AGA, AGBL4, AGRN, AHNAK, AK7, AKAP9, AKR1C1, ALDH7A1, AMPD1, AMPD3, ANK2, ANKRD16, ANTXR2, AP1B1, AP3D1, ARHGEF16, ARSA, ASPH, ATCAY, ATF7IP2, ATP10A, ATP10B, ATP6V1B2, AVEN, AXL, BBS1, BBS5, BIN2, BPTF, BRIP1, BRPF1, BST1, BTG3, C1orf87, CACNA1E, CACNA2D4, CAMTA1, CARD19, CASP2, CASQ2, CBLL1, CCDC80, CCZ1, CD226, CDC42SE2, CDH19, CDK17, CDK20, CDKL5, CELSR3, CEP164, CFAP206, CFAP54, CFAP68, CFAP69, CHD1L, CHRD, CLCN6, CMKLR2, COL1A1, COL4A4, COL4A6, COXFA4L2, CRABP2, CTSE, CUX2, DCP2, DCTN2, DENND4A, DHX36, DHX9, DLG2, DLGAP2, DNAH14, DNAH17, DNAH3, DNAI3, DOCK8, DOCK9, DPF3, DPP3, DST, DTNA, DYNC1H1, DYRK2, DYSF, EEF1A1, ELMO2, ENDOU, EPB41L5, ERCC6L2, ETV3, FAM171B, FAM217A, FANCD2, FAR2, FCGR3A, FCHSD2, FER1L5, FGD5, FGF22, FIRRM, FNBP1, FNDC1, FOXD1, FOXG1, FOXJ3, FOXP2, FRMD4A, FRYL, FYCO1, GEMIN5, GLB1L2, GLTP, GOLGA6B, GON4L, GPR107, GRIN1, GUCY2D, H6PD, HAL, HAUS4, HCN1, HJURP, HMOX1, HNF1B, HNRNPCL1, HRH4, HSD17B7, HYDIN, IDH2, IFNGR1, IGFN1, IGLON5, IL22, IL27RA, ING4, INTS1, INTS14, IQSEC1, IRAG1, ISYNA1, ITGA3, ITGAL, ITGAX, ITGB1, ITIH1, ITIH4, ITPR2, JCAD, KANSL3, KATNA1, KAZN, KCNC2, KCND3, KCNQ4, KDM4C, KDR, KHDRBS3, KIAA1328, KIAA1671, KIF26B, KLC4, KLRB1, KMT2C, KMT2D, KRT19, KRT72, KRT8, LAMA1, LAMA3, LAMA5, LDAH, LDLRAD4, LGR4, LHFPL2, LINS1, LMOD1, LMTK2, LMTK3, LOXHD1, LRRC28, LRRC49, LSP1, MAB21L3, MAB21L4, MACF1, MAGI3, MAGOH, MAP2K3, MAP3K6, MAP3K9, MAST4, MBOAT7, MCC, MDFIC, ME1, METTL1, MGAM2, MROH2B, MTOR, MTR, MUC16, MXD3, MYH11, MYH13, MYH15, MYO3A, MYO5A, MYO7A, MYRFL, N4BP2, NBPF14, NCAPG2, NCOR1, NDUFAF4, NEB, NECTIN3, NELL2, NES, NFATC3, NFE2, NHERF1, NID1, NIPA2, NLRP5, NOS2, NOXRED1, NPR2, NRCAM, NUAK1, NUP50, OCA2, ODAD1, OLA1, OR2L13, OR2T12, OR4C46, OR9Q1, ORC3, OTOA, OTOG, OTUD4, OTX1, PABPC1, PALD1, PAMR1, PCNX2, PCSK2, PDCD10, PDS5B, PHF14, PHGDH, PIP4K2B, PKNOX2, PLA2G4A, PLEKHA4, PLEKHG7, PLEKHM1, PLXDC2, PLXNA4, POLR2A, PORCN, POTEH, POU6F2, PPP1R1C, PRKDC, PRRC2B, PRRC2C, PSD3, PSMC1, PSMD11, PSMD13, PSMD4, PTBP2, PTPN18, PTPN6, PTPRQ, PUM1, PXN, QDPR, RAD18, RANGAP1, RASAL1, RASGRP2, RBBP8NL, RBFOX3, RELA, RFPL4A, RFPL4AL1, RGS3, RHBDD3, RND3, RNF25, RNF39, RPAIN, RPGRIP1, RPL34, RPUSD4, S100P, SAFB, SAMD13, SAMD9, SARDH, SCN7A, SCN8A, SCPEP1, SCTR, SEC31A, SETD4, SGK2, SGO2, SH3TC1, SHANK3, SLC11A2, SLC14A2, SLC22A24, SLC30A9, SLC34A2, SLC35D1, SLC38A7, SLC3A2, SLC4A2, SLC6A18, SLC71A2, SLC9C2, SMAP2, SMARCB1, SMC2, SMG1, SMIM24, SNX22, SNX27, SP100, SPTBN4, SRCAP, STRADB, STX18, STXBP2, TACC3, TASOR, TASOR2, TBXT, TCF12, TCOF1, TECR, TENT4A, TET3, TFAP2B, THADA, THSD7A, TIMM44, TMEM14B, TMPO, TMPRSS6, TMTC1, TNNT3, TOX4, TP53, TRAFD1, TRAPPC9, TRHDE, TRIM43B, TRPM6, TSPAN19, TSPAN5, TSPEAR, TSSK6, TTC21A, TTC39B, TTC7B, TTF2, TTN, TUBA3D, TUBGCP4, TXNRD2, UBP1, UBR1, UBR3, UMAD1, UNC13A, USP6, VASP, VEGFB, VPS13C, VPS50, VSIG2, WDFY4, WDR19, WDR49, WDR86, WNK2, ZC3H11D, ZMYND8, ZNF284, ZNF285, ZNF316, ZNF440, ZNF469, ZNF492, ZNF546, ZNF587B, ZNF626, ZNF713, ZNF831, ZSCAN23
